Paper: PMC7801658
Source: Rummagene, which extracts columns of genes from supplementary tables. Genes are given as human symbols even where the study used another organism, and not in the table's order.

Column: 41467_2020_Article_20146.nxml--Locus
Caption: we examined exomes of Japanese families with rare diseases46. The sample cohort consisted of **2**  Diplegia cohort variant characteristicsCTNNB1CYP2U1SPASTGNAO1CACNA1AAMPD2
Genes (6): AMPD2 CACNA1A CTNNB1 CYP2U1 GNAO1 SPAST
